Paper: PMC10918599
Source: Rummagene, which extracts columns of genes from supplementary tables. Genes are given as human symbols even where the study used another organism, and not in the table's order.

Column: BRB3-14-e3457-s001.docx-0-WB_Antibody
Genes (5): HMGB1, TLR2, TLR4, GAPDH, EDA
